Source: Rummagene, which extracts columns of genes from supplementary tables. Genes are given as human symbols even where the study used another organism, and not in the table's order.

Genes (36): ARHGAP39 BARHL2 C11orf87 CA10 CNRIP1 CPXM1 EYA1 FKBP4 GDF7 GFI1 GPR146 GTF2IRD1 H3C6 HOXB13 IGFBP4 KCNA1 LMX1A ONECUT1 OTX1 PABPC1 PCDH10 PHOX2B POU3F3 PRAC1 RYR2 SATB2 SIX6 SLC13A5 SLC32A1 SPRYD3 TCHH TLE3 TSSK6 TTC6 ZNF274 ZNF316
Column: 12916_2021_2197_MOESM1_ESM.docx-6-Gene_of_the_nearest_promoter
Caption: Surgery Hospital (EHSH) cohort consist of three parts: cancerous, adjacent, and precancerous tissues. The **1**  Additional file 1: Table S1. Baseline characteristics of included 105 BTC patients. Table S2. Characteristics of patients with adjacent tissue. Table S3. Characteristics of patients with precancerous tissue. Table S4. List of the genes in the 520-gene panel. Table S5. Members of the analyzed signaling pathways. Table S6. Characteristics of the common differential methylated regions in BTCs. Table S7. Top hypermethylation regions between BTCs and adjacent/benign samples. Table S8. Top hypomethylation regions between BTCs and adjacent/benign samples. Table S9. Comparison of the clustering results using top 1,000, 500, and 250 most variable methylation DMRs. Table S10. Clinical correlates of methylation-based clustering in patients with survival data. Table S11. Detailed information of the included methylation sites in the LASSO model. Table S12. Association between mutational event and OS in the EHSH cohort. Table S13. Univariable and multivariable analyses of OS in the TCGA cohort. Table S14. Univariable and multivariable analyses of PFI in the TCGA cohort

Genes (25): AFMID ASH1L AXDND1 CAMKK2 CFAP99 CGAS CGN COX20 FOXQ1 KCNQ2 KRT17 KRTAP5-11 LAD1 LGALS9 MAP3K14 MARCHF1 MRTFA PNPLA7 RASA3 RFLNA SDHC SEMA3C TRPM8 TUBGCP2 UNC93B1
Column: 12916_2021_2197_MOESM1_ESM.docx-7-Gene_of_the_nearest_promoter

Genes (11): BOK DENND3 FOXL1 PDX1 PLEKHG2 PPM1H SEMA6B TDRD3 TLE3 TSPAN11 TUFT1
Column: 12916_2021_2197_MOESM1_ESM.docx-10-Gene

Paper: PMC8822710
